Paper: PMC12059365
Source: Rummagene, which extracts columns of genes from supplementary tables. Genes are given as human symbols even where the study used another organism, and not in the table's order.

Column: bt-33-3-447-supple.pdf-4-Unnamed_14
Genes (89): ABCB1, ACTB, ALDOB, ATG16L1, B2M, C3, C4BPB, CASP1, CCL11, CCL2, CCL20, CCL25, CCL5, CCR1, CCR2, CCR5, CCR9, CD55, CHI3L1, CR2, CSTA, CX3CL1, CX3CR1, CXCL1, CXCL10, CXCL11, CXCL12, CXCL2, CXCL3, CXCL8, CXCL9, CXCR1, CXCR3, DEFA5, DEFA6, EDN3, EGR3, FPR1, GAPDH, GCG, HLA-DQA1, HLA-DRA, HLA-DRB1, HPRT1, HSP90B1, HSPA5, IFNG, IL13, IL17A, IL1B, IL1RN, IL23A, IL2RA, IL5, IL6, IRF5, ISG15, ITGB2, LCN2, LTB, LYZ, MMP1, MMP10, MMP3, MMP7, MUC1, NOD2, NOS2, NR3C2, PCK1, PECAM1, REG1A, REG1B, RPLP0, S100A8, S100A9, SAA1, SELE, SELL, SOD2, STAT1, STAT3, TDO2, TFF1, TIMP1, TNF, TYK2, UBD, VWF
